Paper: PMC5905326
Source: Rummagene, which extracts columns of genes from supplementary tables. Genes are given as human symbols even where the study used another organism, and not in the table's order.

Column: v1.xml-TABLE_2-Gene
Genes (11): CYP2C8 IMPDH1 CYP3A5 UGT1A9 IMPDH2 UGT1A8 CYP3A4 SLCO1B1 SLCO1B3 UGT2B7 UGT1A7
